Paper: PMC5626809
Gene lists read by software from the paper's tables and supplementary files (Rummagene). Names were converted to human gene symbols, whatever the organism studied; row order is not kept.

Column: Data_Sheet_1.xlsx-Sheet1-Unnamed_4
Caption: Click here for additional data file
Genes (16): PSMB1, PSMB10, PSMB2, PSMB3, PSMB4, PSMB5, PSMB6, PSMB7, PSMB8, PSMB9, STAT1, STAT2, STAT3, STAT5A, STAT5B, STAT6

Column: Data_Sheet_1.xlsx-Sheet2-Unnamed_0
Caption: Click here for additional data file
Genes (172): ABCF1, ABI1, ADAM19, ADD3, AKAP13, ANKRD6, ARFGEF2, ARHGAP25, ARHGAP45, ARHGEF6, ARHGEF7, ARL6IP4, ARPP19, ATL1, BACC1, BICRAL, BIN2, BOD1L1, C19orf38, CARHSP1, CBX3, CCDC86, CDC42BPB, CDK14, CLEC16A, DBNL, DCP1A, DDX17, DOCK11, DOCK2, DOCK5, DTNBP1, EDF1, EFHD2, EIF4B, EIF4G1, ELF1, ENSA, EPB41, EVL, FCHO1, FHOD1, FRMD8, GAS7, GIGYF1, GIGYF2, GPS1, GRK6, GSK3B, GTF2F1, GTF2I, HCLS1, HECTD1, HMGN2, HMGXB4, HNRNPU, HSH2D, HTATSF1, HYCC2, IL16, INPP5D, IPCEF1, ITPKB, KDM3B, LASP1, LBR, LCP1, LMNB1, LMNB2, LRRFIP1, LSP1, MAP2K2, MAP2K4, MAP7D1, MAPRE1, MAPRE2, MAST2, MAST3, MECP2, MFF, MIDEAS, MYCBP2, MYO1F, MYO9B, NADK, NCF1, NELFA, NFATC3, NHERF1, NHSL2, NUMA1, OGFR, OXSR1, P2RY8, PACS1, PAK4, PBXIP1, PCM1, PDS5A, PHF3, PI4KA, PI4KB, PLCG2, PLEKHA2, PLIN3, PML, PNN, PPP1R12A, PPP1R18, PPP1R9B, PRCC, PRPF40A, PRR14, PRRC2A, PTPN11, RAB11FIP1, RAB7A, RABGEF1, RAPGEF2, RASAL3, RAVER1, RBM7, RBMX, RCSD1, REPS2, RGS18, RNF169, RPS6, RPS6KA1, RPS6KA3, RSRC2, S100A8, SASH3, SELPLG, SHC1, SIK3, SIPA1, SLC9A1, SOS1, SPTAN1, SRGAP3, SRRM1, SRRM2, SRSF4, SSH2, STK10, STMN1, STX17, SVIL, SYNRG, SYTL1, TAGAP, THRAP3, TMCC2, TMPO, TNIK, TOR4A, TPD52, TPR, UBE2J1, USP15, USP24, VIM, WAC, WAS, WASHC2A, WRNIP1, ZC3H11A, ZC3H13, ZC3HAV1, ZNF800, ZYX
